Gene lists read by software from the paper's tables and supplementary files (Rummagene). Names were converted to human gene symbols, whatever the organism studied; row order is not kept.

Genes (10): KIT, WNT4, PLCB2, CCR3, MC1R, FZD2, TYRP1, TYR, FZD3, LEF1
Column: Table_1.docx-16-Gene

Paper: PMC12682660
